Paper: PMC8956889
Source: Rummagene, which extracts columns of genes from supplementary tables. Genes are given as human symbols even where the study used another organism, and not in the table's order.

Column: mmc1.xlsx-Upstream_Reg-Upstream_Regulator
Caption: SupData
Genes (498): IL13, PDX1, ITCH, CCND1, GSE1, GNA15, TGFBR2, HMGN1, DMRT1, TFAP4, YWHAZ, SMURF2, NGFR, PSEN1, GNA11, CSF1, BCO1, IPO9, FFAR3, CLEC4G, ANGPT2, SMC3, PTPRJ, IFNG, DST, LMTK3, INSR, GOLGA3, FBXW7, NSUN6, NUPR1, POR, NRCAM, POU2F1, OLFM2, E2F6, NCK1, SGPP2, TOB1, KDM3B, ZBTB17, YY1, CREBZF, BRD2, ESR2, TGFB1, GMNN, MAPKAPK3, SSBP1, KLF9, FOS, UBA2, MYC, RFX4, IGF1, VCAN, GNAQ, NELFE, MOB4, REST, TFRC, USF1, AGTR2, KCNE2, KEAP1, SPTLC2, LDB1, MAPKAPK2, PTPRG, VGLL4, HAND2, SLC30A7, BCO2, DIO3, EHD2, WDR77, EFNA2, E2F7, CNOT3, NCOA3, GATA2, YAP1, PIN1, IGF2, ADRB1, RAPGEF4, CKAP4, RFX3, PRKRA, LY6K, TP63, CLDN6, LCK, PPP2CB, BCL2L1, ESRRG, GPX1, PPARA, CLOCK, EFNA1, NFYB, NCOA6, RAPGEF3, MED1, QRFP, EGFR, ECD, NR3C2, FOXP3, HNF4A, APOE, SOX10, RBL1, CCR8, HDAC4, USP15, SPDEF, TSHZ3, LEF1, CNR1, CDK4, TAL1, CPT1C, GLI1, APP, NCEH1, SATB1, MED14, TFAP2C, ID2, CD24, AHR, AGT, HDAC5, UXT, PACS2, ANPEP, HOXA4, NELFCD, ROR1, IRX1, EP400, SP1, GPBP1, CASQ2, PRDM1, DAZL, GDF2, HSPB1, ACTA2, NR3C1, NRG1, ALKBH5, DNAJC5, MEF2D, SLC5A1, STK26, KDELR1, TSPAN10, PSMD4, USE1, TEAD2, B4GALNT1, NEDD9, LIPG, UCP1, MYBL2, CHFR, TGFB3, MAPK1, TERT, PKD1, MRTFA, CCN5, PIGQ, HOXA7, BMP4, NRXN1, ESRRA, PECAM1, TSPAN15, DDIT3, LLGL2, PNPLA2, FAM3B, CALCA, H3-4, EPAS1, TBX5, STK40, IRF2, KLF15, EGR1, STXBP3, SRSF1, MEDAG, NPY, MAP2K1, HNF1A, BDNF, APC, API5, FOXO1, SRI, CYB5R4, ULBP1, RHOJ, SAT1, ZNF217, SOX1, KLF3, IL10RA, SMARCA2, BRCA1, ZFP36, CLDN7, EWSR1, PARP2, PDGFA, CETP, KLKB1, GTF2I, TEAD1, IL2, LDLR, EGF, NR1H3, CXCR4, NTN4, ANGPT1, SMARCB1, HOXA9, IBSP, MYOCD, ONECUT1, TARBP2, MAP3K1, GHR, MITF, FSHB, RRP1B, E2F3, MYOD1, RBL2, E2F4, CDCA7L, PIAS4, P2RY12, ATN1, GNA14, PRL, EFNA5, TNF, NELFA, ATF3, EBI3, ERBB3, MEX3A, HELLS, LMO2, PPP1R3A, CDX2, NOSTRIN, LIN9, TBX2, GATA4, IKBKB, RIC8A, BNIP3L, CDK19, VEGFA, SS18, RAB27B, PPARG, HRG, IL4, NUAK2, HDAC2, ERBB2, PPARD, PRR13, RABL6, MED6, ACTL6A, CIP2A, HTT, CSF2, MLYCD, NKX2-1, PDCD6, AKT1, BGN, SOD1, CCNK, SENP2, FOXO3, GLDN, SYMPK, IKZF3, NDUFAB1, ST8SIA1, LPL, CDKN1B, MAPK3, AFP, WWC1, NFYA, SMARCA4, NFKBIA, CDKN2A, HRAS, CDKN1A, RBM5, FGFR1, ACTC1, ANGPTL4, RYBP, IK, CD28, RRAD, DMD, CD40LG, AURKAIP1, TEAD3, CCR2, NTRK2, CAT, F2R, PGR, PEMT, OGA, CDCA4, PDGFRB, MRGPRX2, ATG12, PTGER2, TP73, CD38, ARHGEF28, RETN, ING5, PTMS, PTH, PARL, SIAH2, PHC1, TGFB2, FOXM1, RAF1, MYOC, NCR1, NMU, NELFB, OSM, MTPN, ACOX1, CD9, ADCY3, ETS1, E2F2, MS4A1, USP49, FRMD6, PTGER4, FOXO4, ZBTB20, CHP1, TSPAN17, KMT2A, CTBP1, TP53BP2, PDGFB, BMP6, SPI1, ABHD5, PTEN, RB1, H2AZ1, MAPK8, DCN, CGA, SPRY1, HNRNPR, PRKAA1, CREB3, PLK1, HDAC1, SYK, EIF2AK3, ATF4, SGF29, KDM5B, PTPN11, EFNA4, S100A6, INS, PPARGC1A, DKK3, SOST, SAC3D1, IL6, GCG, MRTFB, GFPT1, DGAT1, ADH1C, CEBPA, FGF1, EP300, PTPRH, PHC2, AANAT, COL18A1, ALDH1A3, MED13, HSF1, KLF11, PSMB11, CX3CL1, CASR, HGF, SMAD2, NPAS3, SMAD4, CXCL12, ACOT8, HOXA5, TERF2IP, SPTBN4, MTTP, KDM8, HSF4, COL10A1, CREBBP, LY6E, ATF5, ASCL1, IL1B, SFTPA2, LIF, TRPS1, DNMT3B, MARK4, ESR1, SP100, TAF4, TP53, FGF2, SF3B2, CDX1, PLG, IL5, FASN, CCNB1, BCL6, HMGN2, H6PD, MAPT, PRKAA2, PML, AR, ZNF281, TCF3, NPR1, IRF9, TBX4, NRAS, NR1D2, TSPAN14, ARMCX3, SMAD3, ENG, GATA1, ITGA1, PDIA6, CASK, ACTB, RARA, TSPAN5, PHF1, CD44, INHA, NPAS1, RET, NRIP1, LTK, SOX3, CAV2, E2F1, EFNA3, MAP3K20, HOXB3, E2F8, DLAT, MAP3K8, IL15, TEAD4, CREB1
